Paper: PMC2673514
Gene lists read by software from the paper's tables and supplementary files (Rummagene). Names were converted to human gene symbols, whatever the organism studied; row order is not kept.

Column: GUT-58-06-0846.nxml--Gene_symbol
Caption: The most notable changes in gene expression were mainly observed in the IFN-stimulated genes (**table 2**)  List of the genes that differ between non-responders and sustained virological responders (training set)73IFI-6-16IFI27ISG15MX1HERC5TGFB2OAS2VEGFDIL8IFIT1
Genes (10): TGFB2 IFI27 MX1 IFIT1 OAS2 CXCL8 HERC5 ISG15 IFI6 VEGFD
